Paper: PMC6755178
Gene lists read by software from the paper's tables and supplementary files (Rummagene). Names were converted to human gene symbols, whatever the organism studied; row order is not kept.

Column: mmr-20-04-3276.nxml--Gene
Caption: 37°C for 2 h, 95°C for 5 min. The primer details are presented in **Table I**  Primers used in reverse transcription-quantitative PCRSLC20A1E-CADN-CADMMP-2MMP-9SnailVimentinVEGFGAPDH
Genes (5): MMP2 MMP9 SLC20A1 GAPDH VEGFA
